Source: Rummagene, which extracts columns of genes from supplementary tables. Genes are given as human symbols even where the study used another organism, and not in the table's order.

Genes (9): C12orf57 C2 C3 C4A C5 C6 C7 C9 SUPT20H
Column: medi-102-e36428.nxml--Number
Caption: The participants consisted of **1**  Participants’ sociodemographic (N = 14)C1C2C3C4C5C6C7C8C9C10C11C12C13C14

Paper: PMC10695617
